Paper: PMC10966003
Gene lists read by software from the paper's tables and supplementary files (Rummagene). Names were converted to human gene symbols, whatever the organism studied; row order is not kept.

Column: 41598_2024_Article_57509.nxml-Table_3-Feature_encoding_1
Genes (6): RPS13 RPS17 RPS15 RPS18 RPS16 RPS19

Column: 41598_2024_Article_57509.nxml-Table_4-Feature_encoding_1
Genes (5): RPS15 RPS19 RPS18 RPS17 RPS5
